Source: Rummagene, which extracts columns of genes from supplementary tables. Genes are given as human symbols even where the study used another organism, and not in the table's order.

Genes (20): AP2A2, CADPS, DNM1, EEF1G, EEF2, GAPDH, GDI1, GLUL, HNRNPA3, HNRNPL, IQGAP3, MAP6, RPL26, RPL31, SPIRE2, SV2A, SYNGR3, TUBB4B, VCP, YWHAB
Column: pone.0315564.s001.pdf-0-Protein

Genes (14): ATP1B1, CAMK2A, CRIP2, CSNK1D, DYNC1H1, FSCN1, GDI1, HNRNPA1, IQGAP3, KRT77, PSMC5, RPS20, TUBA1A, TUBB2A
Column: pone.0315564.s001.pdf-1-SYN1

Genes (16): ALB, ATP1A2, CKMT2, CX3CL1, HNRNPR, PICALM, SERBP1, SLC1A3, SNCA, SNRPN, SYN2, TCHH, TTBK1, TUBAL3, TUBB4A, WIPF2
Column: pone.0315564.s001.pdf-2-Protein

Paper: PMC11666066
